Source: Rummagene, which extracts columns of genes from supplementary tables. Genes are given as human symbols even where the study used another organism, and not in the table's order.

Genes (7): C2, C3, C4A, C5, C6, C7, C9
Column: v1.xml-Table_3-Treatment

Genes (5): ACKR2, CENPX, DIO2, MAB21L3, UBA7
Column: v1.xml-Table_4-Treatment

Paper: PMC13807815
